Paper: PMC8486755
Source: Rummagene, which extracts columns of genes from supplementary tables. Genes are given as human symbols even where the study used another organism, and not in the table's order.

Column: 41598_2021_98360_MOESM1_ESM.docx-0-Gene
Caption: trees of mitochondrial-encoded Complex I proteins for more than 900 Metazoans from5,6 (Supplementary table **S1**)  Supplementary Tables
Genes (7): MT-ND3, MT-ND2, MT-ND6, MT-ND4, MT-ND4L, MT-ND5, MT-ND1

Column: 41598_2021_98360_MOESM1_ESM.docx-2-gene
Caption: trees of mitochondrial-encoded Complex I proteins for more than 900 Metazoans from5,6 (Supplementary table **S1**)  Supplementary Tables
Genes (5): MT-ND6, MT-ND1, MT-ND3, MT-ND5, MT-ND4

Column: 41598_2021_98360_MOESM1_ESM.docx-3-gene
Caption: trees of mitochondrial-encoded Complex I proteins for more than 900 Metazoans from5,6 (Supplementary table **S1**)  Supplementary Tables
Genes (6): MT-ND5, MT-ND4L, MT-ND4, MT-ND1, MT-ND3, MT-ND6
